Paper: PMC12152238
Gene lists read by software from the paper's tables and supplementary files (Rummagene). Names were converted to human gene symbols, whatever the organism studied; row order is not kept.

Column: jcbn24-193ST01.pdf-0-Unnamed_1
Genes (44): NTRK2, ICAM4, SGK1, CFI, RHEX, RTP4, CPA3, RUNX2, HRH1, GABRP, PITX2, TPSAB1, APOBEC3B, COL4A4, NCF1, HDC, HPGDS, SAMSN1, SYNPO, MS4A2, CTSG, BCL2L15, GLDC, FAM124B, CMPK2, MUC4, MGAT3, UBD, ANO1, KCNJ2, SCUBE2, DUSP10, LHFPL2, IFI27, EGLN3, TPK1, LCE3A, TPSD1, CTSC, CISH, SECTM1, CD200R1, RGS1, SUSD2

Column: jcbn24-193ST01.pdf-1-RSAD2
Genes (43): GCNT3, LRRC8D, CA2, SIDT1, SLC45A4, TNFSF13, IL2RG, HLF, SFRP1, EDAR, IFIT2, ANKRD65, CTSC, KYAT1, CD163, IGFBP3, CYP2S1, CD86, EPPK1, DPYD, NCF1, APOL1, MUC4, APOL4, CH25H, KLRB1, P2RY6, SOCS1, RIGI, SCIN, KRT23, LYPD1, MICB, PRRX1, COL8A2, PDZK1IP1, ADGRE2, CFB, SLC2A6, A4GALT, CAPN14, FOXE1, SLC16A1

Column: jcbn24-193ST01.pdf-2-LAIR1
Genes (47): STING1, GGH, RARB, IFI35, CYP7B1, KLHL6, SIGLEC6, IFIH1, NTN1, ITGAM, F13A1, VDR, VWA5A, LYLDT1, CTSL, KITLG, CYP2S1, GRK5, ATF3, PRICKLE2, ICAM1, SACK1E, NCF2, LTA4H, ADAMTS14, SLC27A2, LONRF2, LITAF, CBLN3, GADD45G, GRK3, FA2H, MUC4, TRIM22, C12orf75, DAPK2, CD8B, APOL2, BTK, SRGN, FMO1, P2RY1, ZSWIM5, RAB33A, RGS18, CDH3, GGTLC1

Column: jcbn24-193ST01.pdf-3-lnc-KCNMB1-3
Genes (50): RAB37, PTPN22, C1QB, TACC3, CPA6, CXCR4, PSTPIP2, C1QA, SLC2A10, GGTLC2, IL15, BIRC3, LAT2, HLA-A, NMI, LTA4H, NCF4, SLC45A3, IL27RA, CYP4Z1, MMP19, FOXQ1, IKZF3, SLC16A2, ADAM8, MEI1, KLK6, MDK, DDX60, NFE2L3, CADM1, TSPAN3, FLT1, CHST2, TMEM176B, KIT, RNF213, TMEM253, HLA-B, TMPRSS4, ARID5A, GDF15, JAML, RAB44, SCML4, CTSS, GLCCI1, RASGRP1, MMP25, NUP210

Column: jcbn24-193ST01.pdf-4-HAPLN3
Genes (50): IL4R, H3C15, SERPINA1, NLRC3, H1-5, IFI44, RGS19, AIM2, APOL6, CYP2R1, PIK3CG, PLAAT4, TRAF3IP3, CFH, GFRA2, HLA-F, LYN, BTG1, TBC1D10C, CD9, MEIS1, EMILIN2, RIMBP3, NOS3, STAT4, CD300A, RAB37, GPR160, RFLNB, FAM78A, PABPC4L, BATF, IFI30, STK17B, TRIM66, PLAG1, PSMB10, HSH2D, CYP4Z1, IL18RAP, CD8B, LILRB3, ADAM28, HLA-B, EPHA4, GALNT5, DBNL, SLC15A3, ABCC5, HMSD

Column: jcbn24-193ST01.pdf-5-MIR4435-1HG
Genes (47): SKAP1, LBH, SLC43A2, FBXW10B, PARP8, BTN3A2, ATP8A1, LASP1NB, ETV7, LCTL, MPP7, C16orf54, DOK3, BTN3A1, ORAI1, TRIM34, TNFSF10, TRAF3IP3, SLCO3A1, SASH3, RAC2, KLHL5, SMCO2, CASP7, VWA1, TAP1, IL15RA, PSMB9, CALML4, CD44, POC1B, CD48, RHOH, IFIT3, ABO, HLA-G, HLA-B, FYB1, PCP4L1, MMP14, CCDC34, CYTH4, PIK3CB, H2AC16, C9orf40, RNF207, PARP9

Column: jcbn24-193ST01.pdf-6-NLRC5
Genes (49): CEP72, IGSF1, TPPP, BCL11B, CYP4B1, B2M, PGAP6, AGFG2, CFH, GSTA4, LAYN, TLR1, BID, HLA-C, SASH3, FAM78B, POTEF, APBB1, P2RY1, ARHGEF37, PRICKLE4, TYROBP, SHD, SLC6A16, RNF122, ZBTB49, SLC2A14, SFXN5, KIF1B, HLA-F, PAPLN, JAZF1, NFIL3, RNF24, SPTSSB, TMEM91, STK17B, ST8SIA4, SLFN12, RAC2, LCP2, RDH10, PSMB8, KAZN, APOL3, RDH12, TNFRSF6B, CACNB4, TMPRSS11D

Column: jcbn24-193ST01.pdf-7-SLC1A3
Genes (44): POFUT4, SUCO, IL36RN, SLC16A6, HIGD1B, KCNK15, NXF3, TMEM52, GEM, PALMD, ABCC3, ZNF135, AHCY, PKIG, SNX8, HIF1A, SULT2B1, SLPI, CYP2C19, S100A6, WNK1, LRRK2, CYSRT1, TSPO2, ZNF112, CNFN, RASSF3, SLC35E1, MYEOV, ALDH3B1, ZNF316, IL1RN, GRIN2A, CYP4F22, TPM4, PRKACB, ANKH, TSPAN7, PLEKHG1, KCNH3, IL36R, SAMTOR, KIF21A, OR5H1

Column: jcbn24-193ST01.pdf-8-KLC1
Genes (37): TMEM217, DBN1, BEX4, FOXI3, CYP2C18, KLHDC8A, SLC7A5, MT1X, NOXO1, PHETA1, TRIM67, CRYBA2, SMCO4, SH3BP5, TAS2R31, GSTA4, HTR1E, CAB39, AKR1B10, TUBB4A, TRO, FRAS1, IL33, TRIM54, ZNF430, UPP1, MAPK3, FABP5, MDFIC, INPP5A, ZNF416, VWA2, CYP2U1, HIF1A, MRGPRG, BBOX1, VSIG10L

Column: jcbn24-193ST01.pdf-9-GGT7
Genes (40): LARGE2, GP1BB, MGST1, PSORS1C2, GJA1, GDPD3, SFT2D2, PLK3, HOPX, CACNA2D3, SNX21, NINJ2, DOCK3, PTN, C8orf33, LRRC24, CAB39L, NREP, USH1G, CRCT1, KCNK12, ARFRP1, CDKN1A, ADAMTSL4, VARS2, LYNX1, AK4, SRGAP1, COL9A2, LAMC2, VSIG10, ABCC3, ZNF662, UCHL1, PDGFRA, FAM228B, EPS8L1, PSORS1C1, RNF39, CYP2C9

Column: jcbn24-193ST01.pdf-10-lnc-RP3-377D14_1_1-3
Genes (39): AMACR, DHRS1, SP7, SH3BGRL2, SPRR2F, SMTN, FBXL7, RNF223, CCDC50, HS3ST6, KRT83, ACOT4, GMDS, TMEM61, SEPTIN5, MAPT, XYLT1, EFNB3, S100A12, PCSK5, GRIK3, CLDN17, SPRR2E, VIPR1, CAB39L, NQO1, ITM2A, HOMER2, RAPGEF3, LOC102723382, PLEKHG1, PXMP2, MACO1, TCAF2, TAS2R30, DIS3L2, CA12, AMFR, EMILIN3

Column: jcbn24-193ST01.pdf-11-CRLF1
Genes (33): OR13A1, RNF225, PRR4, HSPB2, PRRT4, SPRR2D, PORCN, SLC37A2, EPHA10, CWH43, NTF3, LPIN1, PIH1D2, SNX8, RNF223, PLEKHH2, TP53I3, LAIR1, BMS1, TUBB2A, DEPTOR, PAQR3, FAM174B, FAM43A, MUSTN1, DOCK9, TMEM217, PCSK5, DEGS2, HYCC1, TRIB3, PADI1, ABLIM3

Column: jcbn24-193ST01.pdf-12-RBP7
Genes (38): ACP3, NHLH2, HNMT, SPRR2A, ACOX2, LRRN2, EML1, MAPT, AQP8, CD1A, UNCX, TFAP2B, MT1B, VIT, SPRR2D, S100A12, GPX3, CALB2, PPP2R2C, ALDH1L1, A2ML1, MT1A, ETNK2, GRHL3, MUC5AC, PHACTR2, PHGDH, TP53I11, COX6B2, FCGBP, ROR1, PLCD4, LGR6, RUFY4, ZNF101, ARL5C, HIPK2, TP53I3

Column: jcbn24-193ST01.pdf-13-TMEM37
Genes (33): MT2A, SORBS1, RBP1, CXCL14, UPK3B, HBB, CTNNAL1, SPINK7, CIMAP2, AIF1L, MT1HL1, GSTT2B, DDAH1, HBD, HBA2, PLTP, SLURP1, ZBED2, ART4, AR, ROR1, BNIP3, CCNYL1, GSTT2, BMS1, VIT, ZNF426, TCN1, SMOX, CST6, LGI3, KRT6B, CRIP2

Column: jcbn24-193ST01.pdf-14-TAS1R3
Genes (26): CRYAB, IGFL1, MT1G, MT1B, AIF1L, SAMD5, NGEF, ENDOU, CDA, HSPA2, MUC21, COXFA4L2, MT1E, BMS1, PAQR8, KRT32, RGS11, TGM3, AHDC1, EPB41L3, CRYM, HBA2, ALOX12, KRT26, TNNT1, MT1M
